Paper: PMC5064659
Source: Rummagene, which extracts columns of genes from supplementary tables. Genes are given as human symbols even where the study used another organism, and not in the table's order.

Column: EHF2-3-122-s001.doc-1-Name
Caption: (TBS), all reagents from Sigma and incubated with the primary antibody at 4°C overnight (**Supporting Information, Table S1**)  Supporting info item  Click here for additional data file
Genes (5): GAPDH, MMP2, MMP9, TIMP3, TIMP4
